Paper: PMC11395969
Source: Rummagene, which extracts columns of genes from supplementary tables. Genes are given as human symbols even where the study used another organism, and not in the table's order.

Column: 13048_2024_1510_MOESM2_ESM.docx-0-Gene
Genes (7): LDHA, GAPDH, PKM, ENO1, ACTB, PGAM1, PGK1
